Gene lists read by software from the paper's tables and supplementary files (Rummagene). Names were converted to human gene symbols, whatever the organism studied; row order is not kept.

Genes (9): C2 C3 C4A C5 CD4 F2 F3 F5 SLC25A5
Column: v1.xml-TABLE_2-Animal_ID

Paper: PMC6422025
